Paper: PMC4807910
Source: Rummagene, which extracts columns of genes from supplementary tables. Genes are given as human symbols even where the study used another organism, and not in the table's order.

Column: supp_1.2.e14_Supplementary_Material.docx-0-Gene
Caption: Data Supplement
Genes (235): ACVR1, ALS2, CHRND, RYR1, MYH7, TRPV4, DYNC1H1, TCAP, FGD4, ACADVL, DNMT1, FBN2, AR, DNM2, LAMB2, PRKAG2, SETX, MYH8, EGR2, CHRNE, CHKB, SYNE1, PHKB, PYGL, CPT2, PHKA1, PLEC, ATXN2, GFPT1, ELP1, SLC12A6, HOXD10, COLQ, CTDP1, ACADS, COL6A3, BIN1, SGCA, NGF, SPTLC1, PEX6, FIG4, GYG1, MFN2, FKTN, SCN5A, CFL2, PIP5K1C, POMT1, PEX14, COL6A1, TRIM32, NDRG1, SGCB, ETFA, PEX1, SPTLC2, CNTN1, LDHA, FLNC, CRYAB, AGRN, MSTN, MYF6, SIGMAR1, LITAF, TNNT1, GLE1, CCDC78, CNBP, DOK7, CACNA1A, TPM3, LMNA, MPZ, CAPN3, DNAJB6, ERBB3, MED25, ERCC2, ACADM, PYGM, FKRP, AGL, UBQLN2, CHRNG, WNK1, SBF2, OPTN, SLC25A20, DCTN1, HADHA, LRSAM1, MUSK, PEX12, MYOT, ATL1, PEX19, ATP7A, GBE1, MYH2, POMGNT1, CACNA1S, KCNA1, DMPK, DHCR24, NEFL, TTN, PRX, HSPB8, ALDOA, MYBPC3, LAMP2, BAG3, DMD, PEX13, PFN1, CHRNB1, KIF1B, PMP22, CPT1B, GAN, HADHB, KCNJ18, SCN4B, CHAT, YARS1, CHMP2B, UBA1, HSPB3, MTMR14, PEX16, SLC22A5, PGK1, MTM1, PGAM2, TNNI2, VIPAS39, CRPPA, PRPH, FHL1, ATP2A1, PGM1, ISCU, HSPG2, VCP, LPIN1, G6PC1, EMD, VAPB, SGCG, TARDBP, DES, PLEKHG5, COL6A2, POMGNT2, SYNE2, HADH, ANG, BSCL2, PEX7, TFG, ANO5, SH3TC2, GJB1, CHRNA1, LAMA2, KCNE2, ABHD5, TRIM3, MYBPC1, PEX3, DAG1, ENO3, SEPTIN9, SCN4A, PABPN1, SELENON, GAA, ETFB, AARS1, CLCN1, PRPS1, KCNQ1, KCNH2, KBTBD13, PEX11B, PEX5, TPM2, PNPLA2, CAV3, PHKG2, DYSF, LIFR, PFKM, POMT2, RAPSN, NEFH, HRAS, SGCD, RAB7A, ARHGEF10, MTMR2, LDB3, SLC37A4, ERCC6, CPT1C, PHKA2, HSPB1, ITGA7, PEX2, ZMPSTE24, GDAP1, PEX10, NEB, KCNE1, CPT1A, RIPK4, REEP1, IGHMBP2, GYS1, VRK1, ACTA1, VPS33B, KCNJ11, PEX26, FUS, LARGE1, KCNJ5, TNNT3, MYH3, KIF1A, ETFDH, SMN1, SOD1

Column: supp_1.2.e14_Supplementary_Material.docx-1-Gene
Caption: Data Supplement
Genes (25): AR, TNNT1, SELENON, PABPN1, PIP5K1C, CTDP1, ATXN2, PEX7, PRPH, NEFH, RYR1, FKRP, DOK7, AGRN, SIGMAR1, PEX6, CACNA1A, KCNH2, SGCB, KCNQ1, KBTBD13, PEX10, PLEC, CRPPA, SPTLC2
